Source: Rummagene, which extracts columns of genes from supplementary tables. Genes are given as human symbols even where the study used another organism, and not in the table's order.

Genes (6): ANK1, BRCA2, EPB41, SLC4A1, SPTA1, SPTB
Column: fped-13-1650295.nxml-Table_2-Pathogenicity_genes

Paper: PMC12406863
